Paper: PMC3849355
Source: Rummagene, which extracts columns of genes from supplementary tables. Genes are given as human symbols even where the study used another organism, and not in the table's order.

Column: 1476-4598-12-106.nxml--Gene_symbol
Caption: was found to be significantly (adjusted P < 0.05) correlated with tumor grade (Table **4**)  Correlation between gene expression and histological tumor gradeP-valuebANO1CACNA1DCACNA2D1CACNA2D2CLIC1CLIC4CLIC5CLIC6GLRBKCNAB2KCND3KCNE3KCNE4KCNK1KCNMA1KCNN4MCOLN2P2RX4PKD1PKD2SCN1BSCN7ASCNN1ATPCN1TPCN2TRPC1TRPM4VDAC1VDAC2VDAC3
Genes (30): KCNK1 KCND3 ANO1 CACNA2D1 CLIC5 PKD1 CLIC6 VDAC3 CACNA2D2 MCOLN2 GLRB CLIC4 VDAC2 SCNN1A PKD2 P2RX4 SCN1B KCNE4 KCNN4 TRPC1 KCNE3 TRPM4 VDAC1 TPCN2 TPCN1 KCNMA1 KCNAB2 SCN7A CACNA1D CLIC1
